Gene lists read by software from the paper's tables and supplementary files (Rummagene). Names were converted to human gene symbols, whatever the organism studied; row order is not kept.

Genes (22): HLA-DRA, CCL2, FOXP3, CD86, LAG3, CD68, CD2, CCR8, IL10, CTLA4, CD163, HLA-DPA1, GZMB, CD8B, MS4A4A, CD3E, VSIG4, OCA2, HLA-DPB1, CD8A, CD3D, STAT5B
Column: ijgm-14-10155.nxml--Gene_Markers
Caption: T cell sets, whereas the connection was not relevant in Cholangiocarcinoma (Figure 5 and **Table 4**)  Correlation Analysis Between TEM7 and Marker Genes of Immune Cells in GEPIANormalPCD8ACD8BCD3DCD3ECD2CD86CD115 (CSF1R)CCL2CD68IL10CD163VSIG4MS4A4AHLA-DPB1HLA-DRAHLA-DPA1BDCA-1 (CD1C)BDCA-4 (NRP1)CD11c (ITGAX)FOXP3CCR8STAT5BTGFβ (TGFB1)PD-1 (PDCD1)CTLA4LAG3TIM-3 (HAVCR2)GZMB

Paper: PMC8711244
